Paper: PMC11035129
Source: Rummagene, which extracts columns of genes from supplementary tables. Genes are given as human symbols even where the study used another organism, and not in the table's order.

Column: 41477_2024_1643_MOESM3_ESM.xlsx-Supplementary_Table_5-Supplementary_Table_5_SNP_data_for_the_B54_CMS_lines_and_B54_haploids
Genes (7): C2, C3, C4A, C5, C6, C7, C9
